Paper: PMC3666890
Source: Rummagene, which extracts columns of genes from supplementary tables. Genes are given as human symbols even where the study used another organism, and not in the table's order.

Column: 1479-5876-11-126.nxml--a_Category
Caption: general sense of the differences between citation databases, we compared PMC and WoS for **1**  Summary of categoriesACHACAHCHACHb Categoryc Category
Genes (5): ASAH1, C4B, FUT1, FGFR3, LIPH
